Gene lists read by software from the paper's tables and supplementary files (Rummagene). Names were converted to human gene symbols, whatever the organism studied; row order is not kept.

Genes (59): ABAT ABCD1 ACOX1 ADGRG1 AIMP1 ALDH3A2 AMACR APP ARSA ARSL ASPA ATP13A2 AUH BCAP31 BCS1L C19orf12 CLCN2 COASY COX15 COX6B1 CP CSF1R CTC1 CYP27A1 DARS2 DCAF17 DDC DLD EIF2B1 EIF2B2 EIF2B3 EIF2B4 EIF2B5 ERCC6 ERCC8 ETHE1 FA2H FASTKD2 FKTN FOLR1 FOXRED1 HYCC1 PC PEX1 PEX10 PEX12 PEX13 PEX16 PEX26 PEX5 PEX6 PHYH PLA2G6 PLP1 POLR3A POLR3B PSAP RNASET2 RPIA
Column: srep35936.nxml--Gene
Caption: and megalencephalic leukoencephalopathy with subcortical cysts (3/49, 6.1%). Details genetic data were summarized in **Table 3**  Gene identified by targeted capture and MPS in atypical leukoencephalopathy patientsNDUFV1p.Arg150GlnNDUFAF1p.Asp83AsnNDUFS2p.Arg294TrpARSAp.Gly15Valp.Asp63 Alafs*18p.Gly247GluEIF2B4EIF2B5p.Tyr495CysMLC1p.Gly73GluGALCp.R396QPLP1ABCD1PEX6p.Glu439 Glyfs*6GFAP

Genes (59): FTL FUCA1 GALC GAN GCDH GFAP GJA1 GJB1 GJC2 HEPACAM HSPD1 HTRA1 L2HGDH LMNB1 MCCC1 MGP MLC1 MLYCD MPV17 NDUFA1 NDUFA10 NDUFA11 NDUFA12 NDUFA2 NDUFA9 NDUFAF1 NDUFAF2 NDUFAF3 NDUFAF4 NDUFB3 NDUFS1 NDUFS2 NDUFS3 NDUFS4 NDUFS6 NDUFS7 NDUFS8 NDUFV1 NDUFV2 NOTCH3 NUBPL PANK2 SAMHD1 SCP2 SDHA SDHAF1 SLC16A2 SLC17A5 SOX10 SUMF1 SURF1 TRAPPC9 TREM2 TREX1 TUBB4A TUFM TYMP TYROBP WDR45
Column: srep35936.nxml--Gene_1

Genes (12): ABCD1 ARSA EIF2B4 EIF2B5 GALC GFAP MLC1 NDUFAF1 NDUFS2 NDUFV1 PEX6 PLP1
Column: srep35936.nxml--Mutation_gene

Paper: PMC5078786
